Paper: PMC10883300
Source: Rummagene, which extracts columns of genes from supplementary tables. Genes are given as human symbols even where the study used another organism, and not in the table's order.

Column: fopht-03-1245891.nxml-Table_3-MARKER_1
Genes (6): CDH5, CHRNA3, COL1A1, PMEL, PRNP, PTPRC

Column: fopht-03-1245891.nxml-Table_3-MARKER_2
Genes (11): CD3D, CD74, CDH19, GAL, HBA1, LUM, MARCO, MLANA, PECAM1, RGS4, TXNDC5

Column: fopht-03-1245891.nxml-Table_3-MARKER_3
Genes (9): CD3E, CD83, LY86, NRN1, RGS5, SCN9A, SEC61B, TYR, VWF

Column: fopht-03-1245891.nxml-Table_3-MARKER_4
Genes (8): CD34, CHGA, DES, HBE1, IL1B, PRDX4, SOX10, TYRP1
